Paper: PMC12233856
Source: Rummagene, which extracts columns of genes from supplementary tables. Genes are given as human symbols even where the study used another organism, and not in the table's order.

Column: kidney360-6-0921.nxml-Table_4-LFC_β-Estimate
Genes (8): CD177, TRPM2, GPR84, GNG8, MYO10, HPGD, ROBO1, DSP

Column: kidney360-6-0921-s002.xlsx-Supplementary_Table_5_A_a-gene; kidney360-6-0921-s002.xlsx-Supplementary_Table_5_A_a-Gene_name; kidney360-6-0921-s002.xlsx-Supplementary_Table_5_A_a-delabel
Genes (110): SIPA1L2, PLAAT2, QSOX1, ENTPD7, TDRD9, SPATC1, KREMEN1, ANKRD55, HDAC4, LRRN3, CD177, F5, MROH6, FLOT2, CDKN1C, GNLY, DACH1, NR4A1, TP53I3, HPGD, SLC2A3, RTL5, DPY19L2, PHOSPHO2, PKIA, OPLAH, IFNG, TNNT3, CLEC1B, TLR5, GRB10, GRAMD1C, IRAK3, TRPM2, NCR1, PHEX, CKAP4, GPR84, NDRG1, ARG1, NID2, IL1R2, DYSF, CYSTM1, SEMA4A, ITGAM, MYO10, BEX3, EXOSC4, RYR2, KIF1B, PTGDS, AP1M2, CDHR2, MAGOHB, GYG1, ATP9A, MORN2, ADARB2, BATF3, CCN3, CR1, PGS1, MMP9, SMIM26, UPP1, SLC9B1, TAGLN, RLN1, SOCS3, NEDD4, CACNB4, FCAR, LILRA5, TCTN1, CNGA4, ZFAND1, PRKCD, HK3, CXCL1, FCRL6, CDC42EP1, KLRC2, PCOLCE2, TRIP6, CST7, H6PD, MCEMP1, GNG8, TSPO, PCDH12, TP53I11, NBEAL2, BCORL1, MS4A6E, DRC1, ADGRD1, ZSWIM5, BCL6, USB1, PFKFB2, VIL1, RPGRIP1, ANKUB1, PFKFB3, AIM2, NECAB1, BMX, KLRC3, DOK3

Column: kidney360-6-0921-s002.xlsx-Supplementary_Table_5_A_b-gene; kidney360-6-0921-s002.xlsx-Supplementary_Table_5_A_b-Gene_name; kidney360-6-0921-s002.xlsx-Supplementary_Table_5_A_b-delabel
Genes (31): RTEL1, PLOD3, ZYX, DSP, NID2, KIF1B, CDC42EP1, FLVCR2, FES, PDE4A, GNG8, UBXN11, CEBPA, MAP3K7CL, GNB2, NAP1L2, BCL6, QSOX1, MYO10, ZNF282, GRAMD1C, SPNS1, VIL1, TRPM2, JUP, PFKFB3, MLLT1, OCRL, NDRG1, CLEC1B, ANGPT1

Column: kidney360-6-0921-s002.xlsx-Supplementary_Table_5_A_c-gene
Genes (63): HPGD, PHTF1, ROPN1L, HOPX, NAIP, JAK3, HPSE, GNLY, RPGRIP1, ZNF445, B4GALT5, RSPH9, TCTN1, NSUN7, IRAK3, IL1R1, EBLN2, HS3ST1, ADGRE2, SLC2A3, CACNB4, GRB10, FEM1C, SLC26A8, SEMA4A, DNAAF2, PFKFB3, ITGA7, SIPA1L2, MGAM2, ETS2, USB1, UPP1, HVCN1, MYD88, KIF1B, BCORL1, GYG1, SSH1, ROBO1, EXOSC4, TDRD9, GTPBP1, ZNF483, PRKCD, AIM2, TMEM185B, HHAT, TLR5, PGS1, PHOSPHO2, MAPK14, LRPAP1, F5, NLRC4, LRRN3, CDK5RAP2, MAP3K20, ACY1, AP5B1, ZNF438, CARD6, SLC22A4

Column: kidney360-6-0921-s002.xlsx-Supplementary_Table_5_A_c-Gene_name; kidney360-6-0921-s002.xlsx-Supplementary_Table_5_A_c-delabel
Genes (64): CARD6, TCTN1, RSPH9, HVCN1, ITGA7, UPP1, NAIP, GNLY, HPSE, ADGRE2, TMEM185B, CACNB4, EBLN2, SLC26A8, USB1, HHAT, PFKFB3, ACY1, LRPAP1, PRKCD, NSUN7, SIPA1L2, HPGD, DNAAF2, MYD88, NLRC4, ZNF445, JAK3, EXOSC4, GYG1, SLC2A3, FEM1C, SSH1, HS3ST1, PHOSPHO2, BCORL1, IL1R1, GTPBP1, IRAK3, ROPN1L, GRB10, MGAM2, CDK5RAP2, MAP3K20, PHTF1, SLC22A4, KIF1B, ZNF483, SEMA4A, HOPX, F5, PGS1, TLR5, B4GALT5, LRRN3, ROBO1, MAPK14, AP5B1, RPGRIP1, ZNF438, AIM2, KLHL23, TDRD9, ETS2
